Gene lists read by software from the paper's tables and supplementary files (Rummagene). Names were converted to human gene symbols, whatever the organism studied; row order is not kept.

Genes (48): APC, ATM, BAP1, BARD1, BMPR1A, BRCA1, BRCA2, BRIP1, CDH1, CDK4, CDKN2A, CHEK2, EPCAM, FH, FLCN, GREM1, MAX, MEN1, MET, MITF, MLH1, MRE11, MSH2, MSH6, MUTYH, NBN, NF1, PALB2, POLD1, POLE, PTEN, RAD50, RAD51C, RAD51D, RET, SDHA, SDHAF2, SDHB, SDHC, SDHD, SMAD4, SMARCA4, STK11, TMEM127, TP53, TSC1, TSC2, VHL
Column: 41436_2018_397_MOESM3_ESM.docx-0-Table_S1_Regions_included_in_the_NGS_multi-gene_cancer_panels
Caption: The covered genomic loci include 795 untranslated and coding regions from 48 genes (Table **S1**)  Supplementary Tables

Genes (24): ATM, BRCA1, BRCA2, BRIP1, CDH1, CDK4, CHEK2, EPCAM, GREM1, MRE11, MSH2, MSH6, MUTYH, POLD1, POLE, RAD50, RAD51C, RAD51D, SDHA, SDHAF2, SDHD, STK11, TP53, TSC2
Column: 41436_2018_397_MOESM3_ESM.docx-3-Gene
Caption: The covered genomic loci include 795 untranslated and coding regions from 48 genes (Table **S1**)  Supplementary Tables

Genes (14): BRCA1, BRCA2, CDH1, CHEK2, MSH6, PTEN, RAD51D, RET, SDHA, SDHB, SDHD, STK11, TP53, TSC2
Column: 41436_2018_397_MOESM3_ESM.docx-4-Gene
Caption: The covered genomic loci include 795 untranslated and coding regions from 48 genes (Table **S1**)  Supplementary Tables

Paper: PMC6752280
